Paper: PMC12606202
Gene lists read by software from the paper's tables and supplementary files (Rummagene). Names were converted to human gene symbols, whatever the organism studied; row order is not kept.

Column: 41598_2025_22918_MOESM1_ESM.docx-1-; 41598_2025_22918_MOESM1_ESM.docx-2-Unnamed_0
Genes (15): ONECUT2, GRHL1, DIP2C, MFSD2A, TOM1L2, HPS1, BAG4, HLCS, ACOT7, CACNA1S, INTS6L, NCAM2, COLEC12, ABCG1, CACNA1D
